Gene lists read by software from the paper's tables and supplementary files (Rummagene). Names were converted to human gene symbols, whatever the organism studied; row order is not kept.

Genes (1518): AACS, AAR2, ABAT, ABCA13, ABCA3, ABCA4, ABCB8, ABCD1, ABCD3, ABCD4, ABI1, ABR, ABRACL, ACADS, ACBD7, ACER1, ACKR5, ACOT13, ACSL1, ACSL5, ACYP2, ADAM19, ADAMTS19, ADCK1, ADCY6, ADCY7, ADGRB1, ADGRF5, ADORA2B, ADRM1, ADSS2, AFF1, AFG3L2, AFM, AFMID, AGMO, AGPAT5, AGT, AGXT, AHCYL1, AK1, AKAP10, AKIRIN1, AKT1S1, ALDH3A2, ALDH4A1, ALDH5A1, ALG13, ALKBH1, AMT, ANK3, ANKMY2, ANKRD22, ANKRD39, ANKRD40, ANKRD46, ANKRD6, ANKS1A, ANKS4B, ANKS6, ANOS1, ANXA8L1, AOAH, AP1AR, AP1B1, AP1S3, AP2A2, AP3D1, AP3S2, AP4M1, APLP2, APOBR, APOLD1, APP, AQP4, AQP8, ARHGAP1, ARL1, ARL6IP4, ARMC6, ARMCX3, ARRDC1, ARRDC2, ART1, ART5, ASAP1, ASB6, ASB8, ASB9, ASCC1, ASCL2, ASH1L, ASNSD1, ASPA, ASPM, ATCAY, ATG13, ATG4B, ATG9A, ATP13A2, ATP1A2, ATP2A3, ATP2B3, ATP5MJ, ATP6V0A1, ATP6V0A2, ATP6V0B, ATP6V0E2, ATP6V1A, ATP6V1B1, ATP6V1B2, AZIN1, B3GNT2, B4GALNT3, B4GALT1, BAALC, BACE2, BAG5, BAMBI, BARD1, BATF2, BBOX1, BCAS1, BCAS4, BCAT1, BCL2L1, BET1L, BHLHE40, BID, BIRC5, BLTP3B, BLVRA, BLZF1, BMPR2, BOD1L1, BPI, BSDC1, BSG, BUB1, C1GALT1C1, C1QTNF3, C3AR1, C7, C8A, CA1, CA3, CA8, CAB39, CACFD1, CACNB3, CACYBP, CALCRL, CALHM4, CAMK1G, CAMSAP1, CAND1, CAPN11, CAPN5, CAPZA1, CARMIL1, CASKIN2, CASP9, CAST, CATSPERT, CBLN2, CBLN4, CBR4, CBS, CC2D1B, CCDC102B, CCDC117, CCDC127, CCDC137, CCDC167, CCDC69, CCDC90B, CCDC91, CCL14, CCNC, CCT3, CD1A, CD300LG, CD38, CD47, CD82, CD99L2, CDA, CDC42BPG, CDC42SE2, CDC50A, CDCA8, CDH17, CDH23, CDK3, CDK5RAP1, CDKN1B, CDS2, CDSN, CDT1, CEL, CELF4, CEND1, CENPI, CEP120, CEP20, CEP290, CFAP73, CH25H, CHCHD3, CHCHD4, CHD2, CHD4, CHI3L1, CHMP1A, CHMP4C, CHMP6, CHODL, CHST10, CHSY1, CHURC1, CIITA, CIRBP, CISH, CLCN7, CLDN16, CLDN19, CLDN2, CLDN3, CLDN4, CLDN8, CLEC12A, CLEC7A, CLHC1, CLIC2, CLIC3, CLK3, CLN6, CLNK, CLSTN3, CMC1, CMTM6, CMTM7, CNDP1, CNDP2, CNIH3, CNNM2, CNOT7, CNP, CNTN4, COA1, COA3, COASY, COL17A1, COL4A5, COL6A1, COL6A6, COL9A3, COMMD3, COPS7A, COPS8, COPZ1, COQ5, CORO1B, CORO6, COX6A1, CPAMD8, CPNE3, CPNE8, CPSF2, CPSF4, CPTP, CRCP, CRCT1, CREB3L3, CREG1, CRIPTO, CRISPLD2, CRLS1, CRTAM, CRYL1, CSDC2, CSGALNACT1, CSN3, CSNK1G3, CSRNP3, CSRP2, CST9L, CTC1, CTCF, CTH, CTNND1, CTNS, CTPS2, CTSB, CTSD, CTSF, CTSH, CTTNBP2NL, CUEDC1, CUL2, CUX2, CX3CR1, CXCL10, CXCL14, CXCL2, CXCL8, CYB561A3, CYP19A1, CYP2C18, CYP2U1, CYP39A1, CYP4V2, CYTH4, CYTIP, D2HGDH, DAB2, DAGLB, DAPK3, DARS1, DCAF10, DCAF6, DCPS, DCTD, DCTN5, DDIT4, DEDD, DEK, DENND10, DENND11, DENND2B, DENND3, DGKD, DHCR7, DHDH, DHFR, DIP2A, DIP2B, DLL1, DNAJC15, DNAJC21, DNAJC22, DNAJC24, DNAJC27, DNAJC6, DNM2, DOCK1, DOCK5, DOK1, DOK5, DOLPP1, DPH1, DPH2, DPH5, DPM2, DPP3, DPY19L1, DPYD, DPYS, DPYSL4, DQX1, DRAM1, DSG1, DUS1L, DUSP14, DUSP18, DUSP3, DYNLT1, DYRK1B, E2F6, EAPP, ECEL1, ECH1, EDEM1, EDN1, EDNRA, EDNRB, EEF1AKMT3, EEF1E1, EFNA2, EFNA3, EFNB1, EGLN2, EID1, EIF2AK2, EIF3B, EIF4EBP2, ELAC2, ELMO1, ELMO2, EMC10, EMD, EMILIN2, EML3, EMP2, ENC1, ENDOD1, ENKUR, ENO1, ENOPH1, ENPP4, ENTR1, EOGT, EPCAM, EPHA4, EPHB1, ERAL1, ERAP2, ERG, ERLIN1, ESAM, ESD, ESS2, ETFRF1, ETNPPL, ETS1, EXOSC10, EXTL2, EYA2, EZH1, F2R, F2RL2, F2RL3, F3, FAM107B, FAM124B, FAM167A, FAM168B, FAM216B, FAM3A, FAR2, FBLN5, FBXL16, FBXO10, FBXO33, FBXO36, FBXO47, FCSK, FDFT1, FERMT2, FGB, FGD5, FGFR1, FHL1, FHOD3, FIBIN, FITM2, FKBP14, FKBP4, FKBP6, FKRP, FLNB, FMO2, FMO3, FMOD, FNDC1, FNDC4, FOSB, FOSL2, FOXC2, FOXI1, FOXO4, FRMD6, FSCN1, FSHB, FTO, FUCA1, FUCA2, FUT1, FZD1, G0S2, G6PC3, GAB3, GABPB2, GABRA1, GAD1, GAL3ST4, GALM, GALNT11, GALNT16, GALNT2, GANAB, GAPT, GAR1, GAS2, GAS7, GATA2, GATA4, GATD1, GCA, GDAP1, GDPD5, GFAP, GFRA1, GGA1, GGA2, GGH, GIMAP7, GINS1, GINS3, GINS4, GIPC1, GIT2, GJB4, GJC1, GLB1L, GLCE, GMFB, GNA12, GNA15, GNAI2, GNAO1, GNAT1, GNB5, GNG10, GNG3, GNG4, GNPDA1, GNS, GPAA1, GPATCH4, GPD2, GPR37L1, GPR52, GPR68, GPT, GPX3, GPX5, GRB10, GRPEL2, GRWD1, GSDME, GTF2E1, GUCA2B, GUCY1A1, GUCY2D, GYG2, H1-3, H2BC13, HACD3, HAND1, HAO2, HARS2, HBE1, HDAC1, HDHD3, HEBP2, HEPACAM, HES1, HES2, HES5, HEY1, HEY2, HEYL, HIBADH, HLA-DRA, HLTF, HMGCS2, HMGXB3, HNRNPD, HNRNPDL, HOGA1, HOPX, HOXC4, HPCAL1, HPD, HPGD, HPS4, HSD17B13, HSD17B7, HSF1, HSPB2, HSPBP1, HTR5A, HTT, HYAL2, IER2, IER3IP1, IFFO1, IFNAR1, IFNGR1, IFRD1, IFT22, IFT38, IGF2, IGFBPL1, IGSF11, IKBKB, IL12RB1, IL17A, IL22RA1, IL34, IL36G, IMP3, IMPACT, INA, INKA2, INPPL1, INSIG1, INTS3, INTS4, INTS7, IP6K3, IPO8, IPO9, IQCE, IQGAP1, IRAG1, IRAK2, IRF1, ISLR, ITGA4, ITGBL1, ITIH5, ITK, ITM2C, ITPKC, JAGN1, JAK3, JARID2, JMJD4, JUP, KAT5, KCNC4, KCNE4, KCNIP2, KCNJ10, KCNJ11, KCNJ15, KCNK7, KCNMB1, KCNN4, KCNRG, KDELR3, KDR, KIF15, KIF3B, KIT, KLF6, KLHDC8B, KLHL18, KLHL24, KLHL27, KLHL29, KLHL31, KLK5, KLRD1, KNG1, KRT75, KRTAP27-1, L2HGDH, LAD1, LALBA, LANCL1, LARS2, LBH, LCN2, LEF1, LELP1, LEMD1, LEMD2, LENG8, LEP, LGI4, LHFPL4, LHPP, LHX2, LHX9, LIF, LIMD2, LIMK2, LIN52, LIPA, LITAF, LIX1, LLGL2, LMOD2, LPL, LPXN, LRATD2, LRIF1, LRP4, LRPAP1, LRR1, LRRC17, LRRC20, LRRC3, LRRC47, LRRC71, LRRC8A, LSM12, LSM5, LSM6, LSS, LTBP2, LY6D, LYG2, LYPD1, LYPLAL1, LYSMD1, LZTFL1, MACROD1, MACROH2A1, MAFF, MAGI3, MAGOHB, MALL, MAN1C1, MAP1A, MAP2K5, MAP3K11, MAP4, MAP6D1, MAPK8IP1, MAPK8IP3, MAPKAPK2, MARCHF7, MARCHF8, MARK1, MARVELD1, MAT1A, MBP, MC1R, MCAT, MCHR1, MCL1, MCM3, MDFIC, MDGA1, MEAF6, MED18, MED21, MED9, MEF2A, MEN1, MERTK, METTL14, MFAP4, MGAT4B, MGRN1, MICU1, MID1, MIER2, MIMS2, MINDY4, MKS1, MKX, MLPH, MLX, MMP1, MMP15, MOB2, MOB3A, MOG, MON1B, MORN4, MOSPD1, MPC2, MPV17L, MPZL1, MRFAP1, MRM2, MRPL22, MRPL28, MRPL46, MRPL51, MRPS11, MRPS2, MRPS26, MRPS9, MRS2, MS4A7, MSANTD4, MSL3, MSN, MSTN, MTCH1, MTFR1L, MTHFR, MTHFS, MTMR3, MTRR, MTTP, MUC1, MUL1, MUS81, MVK, MXD1, MXI1, MYB, MYEF2, MYH1, MYH8, MYL12B, MYLIP, MYO19, MYO1B, MYO7A, MYOC, MYOD1, MYOM1, NAA15, NAA60, NAB1, NAIF1, NAPB, NAPG, NARS1, NAT9, NAXE, NBEAL1, NCAN, NCAPH, NCEH1, NCOA4, NCS1, NDE1, NDP, NDRG1, NDRG4, NECAB2, NECAP2, NEIL1, NEURL2, NFE2, NFE2L1, NFE2L2, NFE2L3, NGFR, NHEJ1, NICN1, NINJ1, NIPSNAP1, NIPSNAP2, NIPSNAP3A, NKAPL, NKIRAS2, NKX2-1, NKX2-2, NKX2-3, NKX2-5, NLGN2, NMS, NNAT, NOD1, NOD2, NOL12, NOXA1, NPC2, NPEPL1, NPHP1, NPLOC4, NPPB, NR1I2, NRAS, NRIP3, NSG2, NTPCR, NUCB2, NUCKS1, NUDT16L1, NUDT21, NUDT4, NUDT5, NUP35, NWD1, NXN, OAT, OBI1, ODAM, OLFML1, OLFML2B, OPTC, OR12D2, ORC2, ORC5, OTUB2, OVOL1, OXLD1, OXTR, P2RX4, P3H4, P4HTM, PAAF1, PABPC4, PADI1, PAFAH2, PAK1, PAK5, PAMR1, PANK1, PANX2, PAPSS1, PAQR3, PAQR8, PARD6G, PAXBP1, PCDH1, PCDHGA8, PCGF2, PCIF1, PCK1, PCMTD2, PCP2, PCP4L1, PCYT2, PDCL3, PDE1B, PDE7B, PDGFA, PDGFD, PDK4, PDLIM2, PDXDC1, PDYN, PDZD8, PEA15, PEF1, PEX2, PEX26, PFKFB2, PFKFB3, PFKL, PGAP3, PGBD5, PGD, PGM1, PGPEP1, PHF11, PHKG1, PHYHIP, PI15, PI4K2A, PI4K2B, PID1, PIGC, PIGM, PIGR, PIGY, PIK3CG, PIK3IP1, PIK3R2, PINK1, PIP4K2A, PIP4P2, PIPOX, PISD, PKD2, PKLR, PLA2G12A, PLA2G2A, PLA2G2F, PLA2G4D, PLA2G5, PLCD1, PLEKHD1, PLEKHF1, PLEKHG3, PLET1, PLK3, PLN, PLOD2, PLRG1, PLXDC1, PM20D1, PNKD, PNMA8A, PNO1, PNPLA1, POFUT3, POGK, POLDIP3, POLR1B, POLR3A, POLR3H, POR, PPIE, PPIH, PPIL2, PPIL4, PPP1R12C, PPP1R13L, PPP1R14C, PPP1R16B, PPP1R1B, PPP1R37, PPP1R3C, PPP5C, PRDM1, PRELID2, PRICKLE1, PRIMA1, PRKAB1, PRKACB, PRKAG3, PRKAR1B, PRKAR2B, PRKN, PRKRIP1, PRM2, PRMT2, PRMT3, PRND, PRNP, PRPF38A, PRR15L, PRR3, PRSS35, PRXL2A, PRXL2C, PSAPL1, PSAT1, PSMD10, PSMD11, PSMD6, PSORS1C2, PSRC1, PTBP1, PTDSS1, PTGES2, PTPA, PTPN14, PTPN6, PTPN7, PTPN9, PTPRK, PTS, PTTG1IP, PUDP, PUS7, PXDC1, PYROXD1, QKI, QPCTL, QRICH1, QSOX1, R3HDM4, RAB20, RAB26, RAB30, RAB35, RAB39B, RAB6B, RABEP1, RABGAP1, RABGAP1L, RABL6, RAD1, RAD51, RAD52, RALB, RAP1GAP, RAP2B, RAP2C, RAPGEF2, RARRES2, RASA3, RASD2, RASEF, RASGRP1, RASSF7, RBBP5, RBFOX3, RBM19, RBM43, RCC2, RCHY1, RCL1, RCN3, RDH14, RDX, REEP1, RELCH, RELT, RER1, RFLNA, RFT1, RFX2, RGL1, RGS14, RGS2, RGS3, RHCG, RHOH, RHOT1, RHPN2, RIBC1, RIN1, RIPK1, RIPK4, RIT1, RMND1, RNF14, RNF175, RNF217, RNF7, RNF8, RNPS1, ROR2, RPA1, RPA2, RPAP3, RPGRIP1L, RPH3A, RPP14, RPP40, RPRML, RPS6KC1, RRP1, RSPRY1, RTN2, RTN4, RUNDC3B, RXRA, S100A4, S1PR3, SAAL1, SACM1L, SAP18, SAPCD1, SAR1B, SARM1, SART1, SASH3, SBNO2, SCAMP5, SCARB2, SCEL, SCFD1, SCLT1, SCLY, SCN4B, SCPEP1, SCRN1, SCYL1, SCYL3, SDS, SEC11A, SEC13, SEC24A, SELE, SELPLG, SENP6, SEPTIN3, SERPINE1, SERTAD3, SERTAD4, SEZ6, SF1, SF3B1, SFRP1, SFXN1, SFXN3, SGCA, SGK3, SGO1, SGPP1, SGSH, SGTA, SH3BP4, SH3GL2, SH3GLB2, SHC1, SHISA5, SHMT2, SHPRH, SHTN1, SIDT2, SIGLEC1, SIT1, SKI, SKIC3, SLA2, SLC11A1, SLC12A5, SLC13A1, SLC14A1, SLC16A3, SLC16A7, SLC17A6, SLC1A1, SLC1A5, SLC25A12, SLC25A20, SLC25A24, SLC25A26, SLC25A38, SLC25A44, SLC25A48, SLC25A51, SLC26A11, SLC26A3, SLC26A8, SLC27A2, SLC28A1, SLC2A6, SLC30A2, SLC31A2, SLC35A1, SLC35A3, SLC35B2, SLC35F5, SLC37A2, SLC37A3, SLC38A12, SLC38A2, SLC38A4, SLC38A7, SLC39A14, SLC40A1, SLC43A2, SLC43A3, SLC46A2, SLC4A7, SLC6A1, SLC6A13, SLC6A15, SLC6A2, SLC6A20, SLC6A7, SLC6A9, SLC9A9, SLCO2B1, SMARCB1, SMCP, SMURF1, SMYD1, SNAI2, SND1, SNRPB2, SNRPD2, SNX12, SNX16, SNX20, SNX24, SNX9, SOX10, SPARC, SPI1, SPN, SPPL2A, SPR, SPRY2, SPSB1, SPSB4, SPTLC1, SRD5A1, SRSF6, SS18L1, SSBP3, SSR1, ST13, ST3GAL5, ST6GAL2, ST8SIA6, STAB1, STAR, STEAP2, STK17A, STK38L, STN1, STON1, STRAP, STX1A, STX6, STXBP1, STXBP5, SUCLG2, SULF2, SULT1E1, SUMF2, SUN2, SUPT5H, SURF6, SUSD4, SV2B, SVBP, SVOP, SYCP2L, SYNE1, SYNGR3, SYP, SYPL1, SYT11, SYT17, SYT3, SYTL3, TADA2A, TADA3, TBC1D10C, TBC1D14, TBC1D5, TBC1D9B, TBCCD1, TBX21, TCEA2, TCF23, TCF7, TCHHL1, TCP11, TCP11L2, TDP2, TEAD3, TEK, TEKT4, TENT4A, TERF2IP, TF, TFAP2A, TFCP2L1, TFDP1, TFF3, TGFBRAP1, TGM2, THAP5, THAP6, THBD, THEM6, THTPA, THY1, TIMM17B, TIMM50, TIMP1, TINAGL1, TIPE2, TJP2, TLNRD1, TMC7, TMCC3, TMCO5A, TMED1, TMED3, TMEM106A, TMEM109, TMEM115, TMEM128, TMEM130, TMEM138, TMEM140, TMEM141, TMEM14A, TMEM161A, TMEM167A, TMEM168, TMEM169, TMEM176A, TMEM182, TMEM215, TMEM220, TMEM35A, TMEM41A, TMEM41B, TMEM50B, TMEM62, TMEM63B, TMEM68, TMEM81, TMEM97, TMPRSS13, TMPRSS2, TMTC1, TMX2, TMX3, TMX4, TNC, TNK2, TNS3, TNS4, TOM1, TOM1L2, TPM2, TPST1, TRA2A, TRAF1, TRAF7, TRAIP, TRAPPC2L, TRAPPC6B, TRIB2, TRIM10, TRIM11, TRIM31, TRIM5, TRIM6, TRIM9, TRIP6, TRMT10A, TRPA1, TRPM6, TRPT1, TRPV4, TSKU, TSNAX, TSPYL4, TTC22, TTC3, TTC32, TTC7B, TTLL12, TTYH2, TUBAL3, TUBGCP3, TULP3, TWSG1, TXNDC9, TXNL4B, U2AF1L4, UBD, UBE2D4, UBE2L3, UBE2M, UBE2O, UBE2V1, UBE3A, UBE3C, UBL4B, UBR7, UBTD1, UBXN2A, UCK1, UCK2, UFD1, UGT2B10, UGT3A2, UNC13B, UNC13D, UNC93B1, UNG, UNK, UPK3B, UPP2, UQCRC1, URM1, UROS, USF1, USH1C, USO1, USP12, USP20, USP22, USP27X, USP33, USP38, USP40, USP46, USP5, USP6NL, UTP11, UTP15, UTP23, VASN, VASP, VAV3, VBP1, VCPKMT, VEGFB, VIPR2, VMA12, VMA21, VOPP1, VPS26B, VPS4A, VSIG1, VTA1, VWA3B, WASL, WDR45B, WFDC2, WFIKKN2, WIF1, WIPI1, WIPI2, WRN, WWP2, XIRP1, XPNPEP1, XRCC2, XRCC6, YES1, YPEL3, YWHAB, YWHAE, ZAP70, ZBP1, ZBTB32, ZBTB33, ZBTB46, ZBTB6, ZC3H8, ZCCHC10, ZDHHC2, ZDHHC3, ZDHHC5, ZDHHC9, ZFAND3, ZFAND5, ZFY, ZFYVE27, ZMYND8, ZNF135, ZNF142, ZNF177, ZNF181, ZNF19, ZNF236, ZNF304, ZNF410, ZNF45, ZNF451, ZNF527, ZNF576, ZNF740, ZNF75D, ZNF784, ZNF829, ZSCAN12, ZSWIM7, ZWINT, ZZZ3
Column: Data_Sheet_2.XLSX-targets_SSr_Results_All_gene-gene_name
Caption: Click here for additional data file

Genes (7): CSN3, GPX5, GUCA2B, HMGCS2, MAT1A, MS4A7, PRKAG3
Column: fgene-08-00003.nxml--Gene
Caption: Table **1**  Genes with polymorphic miRNA binding sites in candidate miRNA-regulated cattle domestication genesGUCA2BMS4A7HMGCS2PRKAG3GPX5MAT1ACSN3

Paper: PMC5281612
